Paper: PMC10353998 (part 1 of 25)
Gene lists read by software from the paper's tables and supplementary files (Rummagene). Names were converted to human gene symbols, whatever the organism studied; row order is not kept.

Column: 41467_2023_39965_MOESM8_ESM.xlsx-P633Lnuc-Unnamed_1
Caption: employed rMATS33. We observed fewer differential splicing events in P633L-nuc (234) compared to P633L-cyt (**5**)  Supplementary Data 5
Genes (27): DCTD, BLOC1S6, EXD2, RBFOX2, TASP1, DCAF17, POLK, DNAJC6, CHN1, AGAP4, IMMP1L, NDUFAF5, POC1B, ANK2, TTN, STX3, TLK2, CCDC138, TARBP1, NQO2, ZNF615, PBRM1, KRABD3, HARS2, NEDD4L, BCAS3, LRP8

Column: 41467_2023_39965_MOESM8_ESM.xlsx-P633Lcyt-Unnamed_1
Caption: employed rMATS33. We observed fewer differential splicing events in P633L-nuc (234) compared to P633L-cyt (**5**)  Supplementary Data 5
Genes (71): MADD, DDX3X, PPIP5K2, THBS3, MEAF6, DPF2, RBFOX2, ENDOV, PTPRK, SORBS1, CTNS, SLC8B1, ANXA7, ACTB, SLMAP, LAMA2, RANBP3, TTN, PBRM1, WNK1, DCTN1, COL13A1, MICAL3, CERS5, LRRFIP1, HSPG2, CDK10, CAMK2D, NEDD1, MYO18A, GSE1, PLSCR1, DCAF17, ZNF827, STX3, TLK2, IMMP1L, AP1G2, COL16A1, ASAP1, SORBS2, TPM2, PALLD, MYRF, ADD1, SRGAP1, ASCC2, NEDD4L, NCAM1, ABI2, CHN1, MICAL2, PPP1R12A, SPAST, USO1, GTF2A2, ERC1, MTMR12, PTGES3L, TPM1, NR1H3, EPB41L3, ANK2, CERT1, ACTN4, P2RX4, TULP4, MBD1, PTK2, TJAP1, MTSS2

Column: 41467_2023_39965_MOESM8_ESM.xlsx-R634Q-Unnamed_1
Caption: employed rMATS33. We observed fewer differential splicing events in P633L-nuc (234) compared to P633L-cyt (**5**)  Supplementary Data 5
Genes (37): TPM1, VRK3, CCDC191, DNAJB1, BRAF, ASCC2, OGFOD2, ASAP1, DEPDC5, TPM2, KIAA0586, C1orf159, MYO18A, TMEM94, GSE1, NIPA2, SLC25A29, FANK1, PALM2AKAP2, TARBP2, XPO1, VPS13B, COL16A1, ALKBH6, POLL, MTSS2, DAG1, COA1, NEDD1, ABHD18, CAMK2D, CCDC7, NIN, KIF3A, HDX, TTN, SLMAP

Column: 41467_2023_39965_MOESM1_ESM.pdf-1-Target_gene
Caption: engineered before22 in human iPSC-CMs by immunofluorescence (IF) staining followed by confocal microscopy (Fig. **1a**)  Supplementary Information
Genes (11): TNPO3, CLDN14, IPPK, SLC29A2, TRIM33, UBQLNL, PMM2, TRIM24, ADAMTS16, CEBPB, GALE

Column: 41467_2023_39965_MOESM1_ESM.pdf-2-TTN
Caption: engineered before22 in human iPSC-CMs by immunofluorescence (IF) staining followed by confocal microscopy (Fig. **1a**)  Supplementary Information
Genes (23): CCDC12, PPP5C, CLK1, EXOSC8, COPS2, IL3, SNAPC4, DDX21, LMNA, GCN1, XPO6, WDR46, DBR1, WTAP, NPEPPS, FOXJ1, DDI2, AKT2, RBM39, FANCM, METTL14, OPA1, CEBPB

Column: 41467_2023_39965_MOESM7_ESM.xlsx-WTvsP633Lnuc_RI-_These_data_are_generated_using_rMATS_turbo_31_package_v4_1_1_with_default_statistics_and_column_naming_
Caption: to RBM20-WT iPSC-CMs, we employed rMATS33. We observed fewer differential splicing events in P633L-nuc (23**4**)  Supplementary Data 4
Genes (2344): RPS7, RPL14, ATG16L2, PSMC5, LOC102724159, PNISR, PIGO, CLU, LGALS9, TMEM259, SPECC1L, RNASEH2B, PHF1, AZIN2, DHRS1, DRC4, MROH1, GRIN2C, SREBF1, ZNG1A, CRTC2, MAP3K6, GNAS, ERLIN1, DDX27, ECM1, CELSR2, MIIP, POLR2G, CDK20, SELENOM, STX10, AP3D1, TRAPPC11, RIPOR1, HSPD1, ALDH3A2, ILF3, BAX, ARSA, TTC31, NPRL2, TBC1D20, MARK2, NFKB2, RBMX, CHKB, PPP1R12C, NR2C2, TMUB2, FSCN2, LRRC51, FBL, MFAP2, NAPRT, ECH1, ADD1, PINK1, BDH2, VPS28, DDX1, MICAL1, PPP2R5D, DZIP3, FTH1, SLC38A7, PSMC2, CPNE2, ATG4B, NDUFA5, SPAG8, NUMA1, HADH, PNPLA2, E2F4, HIRIP3, PPME1, COQ6, ARF1, CASP2, ITGA7, MMS19, PNKP, HARS2, GNL3, PTBP2, CARM1, ZFPL1, MPDU1, LRP8, PTPRS, CALB1, ACP2, CFAP410, AACS, NMT1, NAA40, LTA4H, EFHC1, ACAD11, ABHD14A-ACY1, MAP4K2, POP5, ZMYM3, PLCD1, KATNBL1, YKT6, CREBRF, HEY1, KIF5C, MRPL2, ECHDC2, EIF4A1, RCCD1, RPS27A, IMPDH2, AKAP8L, PSMA1, TAFAZZIN, PFDN5, FXYD1, CCDC88A, TDRP, UBR1, PIN1, PRDM5, TJAP1, EEIG1, SFT2D1, TMEM126B, CENPV, MFSD8, GAK, HK1, NSG1, INTS3, TNS2, SLC37A4, RGS2, RPL13A, SGTA, PLPBP, ZNF517, PSMD13, VPS26C, ALKBH6, FES, PPP2R1B, ALDH16A1, MUS81, NDUFB9, HSP90B1, MRPL52, ATG16L1, B3GALNT1, AKR1C1, TBC1D25, PRMT5, AMHR2, SPEG, NDUFA11, RPS27, PDCD6, RAB24, PFKL, ST3GAL1, DNHD1, PRR11, ARHGAP9, PLEKHA1, MKRN2, PLXNB1, FKRP, LEMD2, S100A13, INTS8, AKNA, SEPTIN5, GUCY1A1, POLD1, CTSD, CERS4, FTSJ1, PTPN18, MUTYH, POLM, STRN4, FCGRT, MAN2C1, RWDD2B, USP42, ELOVL1, PRP4K, DGAT1, RGS1, MAP3K12, PCK2, MLXIP, RPL17, NEMF, BCAM, STARD3, OVGP1, DNAJC4, ANKRD11, BBS2, NOMO1, SRSF7, ARHGEF18, XPO1, ZBED11, HNRNPH1, PKD1L2, LMBR1L, TUBA1B, SLC2A4RG, ZFAND2B, TARDBP, STARD3NL, NADSYN1, EPN2, ANAPC5, ZCCHC18, P4HA2, DPF1, RPL3, NPHP4, EIF3M, VPS16, SIRT6, MYBBP1A, DDX5, GNB3, NDUFS7, MT2A, CPNE3, PLEKHJ1, MIB2, ALG9, METTL4, ATXN7L2, INVS, KTN1, CDK5RAP3, MLF2, ITGB4, VPS52, UBXN11, TECR, RGS4, PRPF39, SPSB3, RABGGTB, HOOK2, DDX3X, HADHA, PABPC1, DUS1L, CD74, WDR11, PPIL2, BTF3, ABCB6, HMGXB3, ERBB3, RMC1, RAB11FIP1, DVL2, MLST8, GABRG2, SMIM7, PCBP2, G3BP2, REC8, DDIT3, RLIG1, LAT, MYO9B, NDUFA10, ARAP1, ZNF181, CDCA7, YIF1A, INTS11, RPP21, YBX2, NPHP3, DHX57, CELSR1, PIGT, ARMCX4, HSPH1, ZC3H14, TPM1, ACHE, ATAD3A, ZNF266, SUN2, OSGEPL1, YWHAB, CYBA, HEMK1, ZNF10, WHR1, SRA1, SDC3, RHOT2, NPIPA1, GTPBP2, CNNM3, BCS1L, PSMB10, RPS28, EIF4G2, BLTP2, MIF4GD, SELENOS, ASPSCR1, TCIRG1, TMEM161A, CMYA5, C1R, SUPT7L, GSAP, TSLIG2, ABHD14B, CTSA, UNC45A, MAU2, STARD9, DPM2, DNAH1, DDX11, STMN1, DRC3, GBA2, CYP51A1, EED, C1orf159, CD72, JAK1, NT5C, ADAR, ATP6AP1, SLC5A6, PTP4A3, FANCI, STIL, DET1, POMT2, CSTPP1, MYSM1, CHD4, JMJD8, GPATCH2L, MAP3K1, ACD, FNDC4, GBP3, SREK1, VIM, SLC2A1, COL4A1, TRO, THOC5, SIRT2, STAT2, KLF4, FANCG, ABTB1, TNRC6A, SAMD4A, TCEAL4, AIFM1, CETN2, KCNH2, SDK1, PELP1, RNF123, CARS1, GBF1, MOSPD3, SEPTIN4, DPP7, IFT27, DNAJB12, PTMA, IFT88, RPL8, CALCOCO1, ATPAF2, POLK, COQ8A, APC2, NARF, OPLAH, COASY, TVP23C, SRRM2, TFPI, HNRNPUL1, ZSWIM7, MARS1, CREB3L4, MPPE1, MAN2B1, CDK18, FURIN, PCYT1A, KMT2D, HSPE1, TAF15, ITGB1, RABGGTA, LAMB1, PIAS3, KDM5C, ADAMTS10, DEDD, RELB, C1orf174, NDRG4, FCHSD1, PPOX, COL7A1, BTBD19, LAMA1, FARP2, RBBP7, MTA1, QARS1, TMBIM4, FGD3, RPL7A, OGT, ABCC10, TMEM141, PA2G4, HSPA4, MSTO1, TMEM120A, MAEA, NT5C2, OSBPL2, DPEP1, PLCB2, ARSJ, CIAO1, CENPX, AMBRA1, ITFG2, MOV10, MCAM, NDRG2, EMG1, LZTR1, NEK1, FIG4, ANKRD13B, METTL5, BIRC2, CCDC28B, CYB5R1, VDAC2, RPLP1, USP21, UBE2V1, CHMP2A, DDX51, POMT1, CEP164, UQCRC1, KPNA2, CXXC1, XPOT, VARS1, CHD6, TRA2A, ILKAP, GRINA, EPHA1, MFF, GPD2, RNF126, CSNK1G2, DCXR, CAPZB, CBLB, DPP3, AHCY, NACA, UBXN1, KAZN, NSUN5, TCOF1, CCDC9B, EDC4, EXOSC8, ZC3H11A, FAHD2B, COG4, DNAJB1, DPH7, STX18, CNKSR2, RBCK1, ZNF653, FTSJ3, PTGS2, MED13L, PNCK, AXIN1, WRAP53, ZCCHC8, HACL2, NUP35, ATP13A1, PIGA, WWP2, L3MBTL2, PARP10, HSF1, VPS51, RELA, STAR, TTC19, SIPA1L1, TDG, RUVBL2, MAP2K2, PGGHG, ITGB1BP1, SLC35B1, NOP53, IGHMBP2, LSS, ZNF226, SLC22A17, TRMT1, ZC3H18, ZNF7, ACBD4, DUSP18, RPS11, DDX47, ANKHD1-EIF4EBP3, INPP5J, SLC25A45, TBCA, CHMP2B, KIAA1217, C6orf136, ATRX, ULK3, RNF167, SLC47A1, COMMD7, RRP8, COL9A2, ACTR10, AP1G1, COX7A1, CLPTM1L, AUP1, CCDC24, DNAJC2, ASAH1, RPS6KB1, ACAD8, CLK3, NUP160, TNFAIP2, AKR1B1, DYNC1H1, ELMO2, CIRBP, USP15, DALRD3, CCNG1, MGAT4B, COL1A1, CDK2, RALGDS, KAT8, CIZ1, WBP1, MAST2, RAB3IP, YIF1B, PML, MRPL20, ADAMTSL1, RPL18, OSBPL7, BICD2, CSNK2A1, LRSAM1, B4GALNT3, YJU2B, ARHGEF16, MTUS1, PRPF31, INTS6, PLAGL1, PODXL, GMPR2, INO80E, PITRM1, SSC5D, ATP1A3, EIF3E, E2F5, HSPA9, CKB, SMARCB1, EPS8L2, AQP3, THOC6, SCRN2, JMJD7-PLA2G4B, ITGA10, BUD23, ATG4D, NEK9, MRPL23, SFI1, KIF2A, TSPAN31, FLII, ANXA4, TAF1D, NPC1, DCTN2, DARS2, RPLP0, CAD, SSH3, EIF1, BCL3, HYPK, FUS, IFRD2, LARP1B, DYNC2H1, CDCA5, LAS1L, DTX3, DDX23, MECR, PLEKHH2, FBXW5, BAP1, GDAP1, FASTK, CPT1B, VILL, DERL3, GDI2, DXO, PRR14, SLC44A2, VARS2, HCN3, NKIRAS2, FZD6, TINF2, TAF9B, NIT2, FAF2, ALDH4A1, RNF10, NOSIP, PTPRN, KHDC4, SPACA6, PRX, MSH5, MAPK8IP3, DPP9, SGSM3, GOLGA2, F12, MKNK2, CDK10, PAPOLG, ATAT1, MARCHF6, B9D1, GTPBP3, SYNE2, CYB5D1, COMTD1, ATP7B, SHFL, RMND5B, PSMB4, WDR90, ABHD17A, POMZP3, NELFE, SRSF2, CENPT, HRAS, ZKSCAN1, HNRNPL, XBP1, HAGHL, RPS27L, KCNMA1, RPS13, PCNX2, BCO2, DENND6B, TUBGCP6, RNF207, TCF3, IPO4, CDK16, TBC1D10A, EPHB6, PHB2, NOP2, MED17, KRTCAP2, CEP170, UBC, CCNB2, DPP4, PDCD2L, TLN2, OST4, ABHD11, TRIM22, MEN1, RREB1, MVD, SMYD2, GSTZ1, ZNF593, ANK3, MANSC1, PPT1, AMZ2, CCNDBP1, UPF1, GPT, NUCLEOLIN, GLS2, NEU1, GABARAPL1, BOC, PCYT2, KCNH8, CORO1A, MTHFR, ARHGEF4, MROH6, RACK1, NAA25, TRPV6, TMEM33, PPP1R35, CHI3L1, PTCH1, ETV1, PKD2, TTC8, RHBDF2, POR, ZMIZ2, MAPK15, SCARB1, BCL2L11, RFC5, RBM3, TANC1, MAD2L2, NELFCD, BAZ2A, NIT1, DOCK9, GIGYF1, PLD3, PER1, SEPTIN7, DNAJC7, PTPRF, ABCC5, NAGPA, LSR, NRBP2, PARP9, TFG, EFNA1, CLN3, ULK2, SERPING1, NEDD4L, BRF1, HARS1, ISCU, RABL6, SGK1, HERPUD2, EEF1D, AARS1, ATP13A2, L3MBTL1, ANKZF1, MITD1, UBA52, RPGR, ACVR2B, NF1, RASSF7, PIGQ, GRN, IGF2R, MCRIP1, EWSR1, RASGRP2, KCP, DDX39A, RNH1, HNRNPA1, DDX19A, GGH, HMGA1, GRIP2, PPP2R3B, RPSA, THADA, STOML2, MAP3K14, COL1A2, SEC14L1, DCAF11, NDUFAF7, WDR70, RFNG, DLG4, E4F1, EFCAB7, XRCC1, PKD1, CAPN1, RAB37, MED8, KLHDC4, RRP12, ZSCAN25, ABHD16A, RHOC, OCEL1, DGCR8, MBD1, CCDC125, PHF19, IFT22, TRMT13, A2M, TMC6, CCNL2, KRT80, DDX46, NBPF26, GDPD3, CLCN2, TMEM132A, GCA, DNAH10, LIMS2, ALPK1, LMLN, KDM2B, TINAGL1, FSAF1, TRAPPC4, SPATA7, TMEM208, CARS2, PSME2, DSN1, MRPL28, TLE2, COPS5, MOG, IL17RC, FAM133B, CARD19, TRIM41, CTU2, NSMF, CCDC180, PTPRM, RPAIN, P4HTM, CLTCL1, SNX17, PLEKHG3, CCHCR1, GSTP1, ACTG1, FAN1, TEPSIN, ATG9A, ASPG, CASKIN2, DNAJB2, KIAA1671, FSTL3, PLD2, SAP30BP, DENND5A, DUS4L-BCAP29, DNAH11, PLSCR3, RPS17, SCLY, PPP1R16A, TRAF4, UNC119, TAB3, MRPL55, ZWINT, DYNC1LI1, KCNAB2, NONO, ESYT1, ZYX, PKN1, COG2, PLOD3, MICU2, TACO1, ZNHIT6, ACBD5, LIN37, CUL9, ARGLU1, EIF3G, DNMT1, NSD1, SLC10A3, NAGK, NKTR, TPM4, PIGS, ELP5, IFT80, NBEAL2, RPL18A, CDCA2, TRABD, OTUB1, SLC26A6, ACADVL, P2RX6, ZSCAN21, STX4, HCFC1R1, NOC3L, AMT, MCRS1, CLEC16A, DRAP1, DDX3Y, LZTFL1, RMP64, HPN, MTG1, GATD3, BMAL1, NUCB1, PRKRA, GET1, PITPNM1, ADCY6, PRMT2, TRIM66, SLX4, APEX1, PDZD11, ZSWIM8, PLPP5, YIPF3, SORBS3, GTF2H2, ZNF383, PDLIM4, KMT2E, ZNF692, CD55, ACAD10, WDTC1, RANBP1, HMG20B, PPFIA4, CYB5A, QTRT1, PLA2R1, IL32, TMEM185A, CDK4, ACO2, FAM135A, RGL2, IBTK, GADD45B, SAFB, RBM45, ARHGDIA, CRACR2B, MAT2A, OCIAD2, CTSL, COLEC12, RGP1, LAMP1, SHMT2, C8G, ZNF714, P3H1, TRAPPC6B, ASIC3, GRK2, RAB4B, RABEPK, TATDN1, U2AF1L4, TMEM214, RENBP, THAP7, ZMYM2, ZFC3H1, PRKAG1, KLHL21, DNASE1, PHAF1, COL3A1, STAT6, PSME1, TTC3, TCF7, TGFBI, IRAK1, EXOC7, C19orf33, PLCD4, DRG2, APBB1, ZNF333, PHB1, NGLY1, MINK1, MATR3, PNPO, METTL25B, NIP7, LLGL2, TOX4, UNC93B1, N4BP2L2, ACTB, RPRD1A, SYTL3, SEC24C, GBA1, TCEA2, EFS, RPS10, XPNPEP1, MDK, ALDH1L1, EIF5, USP34, KDM5B, TSC2, AMDHD2, ABCA7, TPPP3, ARL6IP4, NEK5, NPHP1, ITSN1, HAUS5, ITPRID2, RAB15, RNPC3, MMP23B, GGA2, PTGES2, CPSF1, LIMD2, CARMIL2, CLK1, BRPF1, GLYCTK, ARHGAP27, PIK3C2B, TIMM10B, OXSM, RAB26, CBARP, PDHB, CENATAC, TTC5, MYH7B, SERAC1, CCS, RBM5, ABCB8, CTSC, CCDC57, BBS1, RBM33, DCAF15, EPB41L2, HFE, ZNF160, EHMT1, METTL23, MAP2K7, DFFB, CFAP119, DNM1, CCT8, POLR3GL, CACNA2D2, NCOR2, USP16, NUDT22, TMEM79, SKIC2, PRIM1, ZNF662, MTF2, LRRC41, ATP6AP2, GMPPA, DMAP1, TMEM98, CC2D1B, STRADA, IZUMO4, RTTN, SLC35H1, TPCN1, LRCH4, NTRK1, PSEN2, COMMD3, H3-3B, C14orf93, SUN1, ABL2, RELT, ACTR1B, ASCC2, TGFB1I1, BCKDHA, STING1, BTN3A2, PSMC1, STK11, BCKDK, PSMC4, GMPPB, ENTREP1, ZMYM5, GBGT1, GRSF1, MACF1, BRAT1, NDUFB10, GUK1, HAAO, TJP2, SALL3, FKBP2, TOM1, BLVRB, DNAJC11, BSDC1, RNF44, SCARB2, MAPK10, ADAMTS1, DYNLL1, WDR48, KLK5, CCDC14, NUDT5, DPH1, SLC7A6, GSDMD, TRPM7, NCAPH2, NEURL4, SSBP4, QRICH1, TSLIG3C, POLG, ATOSB, DGKA, PSMD4, AASS, ADCK5, SNX15, NT5C3B, RPL9, CHD1L, ELOB, APEH, UBE3A, SSR4, RSRP1, ANKLE1, DDX17, SNRPA1, MFN2, GPC1, PPP2R2B, SLC33A2, ZNF76, EPCAM, JTB, NCAPD2, KRT18, RPS16, PLSCR1, PRRC2A, RPS20, TMEM175, PDXDC1, MACROH2A2, C1QTNF9B, RPAP1, WHRN, MYO15B, MYL7, OGFOD2, CCNK, RELL2, CREB3, PREB, ATAD3B, RPS18, TONSL, SKP2, ERICH1, SNAP23, PAQR6, RBM39, CRIP2, TRIP6, HECTD3, LGI4, WDR55, UCHL1, NAA10, SSRP1, MTX1, FAAH, RSL24D1, ZDHHC13, EIF5A, REPS1, RAD54L2, PISD, TERF2, CDC37, TBCE, ZNF655, USP2, SETD5, SYNM, TRPT1, CLPP, DEF8, TMEM218, ZGPAT, CTDNEP1, GLB1L3, EIF3B, TUBGCP4, ABCF3, TCAIM, PPP2CB, GFUS, NARS1, ATP6V0B, GREP1, EXOSC2, RPL10A, RPS15, KIF1A, DDX24, ELAC2, ZNF317, RINL, NCAPG2, CCAR2, MKRN1, CC2D2A, ZNF3, PABPC4, RGS11, NISCH, SUSD2, NOL3, ZNF232, NBPF14, TMEM8B, IMP4, FAM76B, TTC23, GPATCH4, HDAC7, MYL6, TSC1, TMEM80, SPATA20, CDK13, REX1BD, CMTM4, PWWP3A, RIOK1, REV1, CACTIN, CEP290, DAP3, ORMDL1, METTL3, RAPGEF3, TPM2, ARHGEF1, PIP4P1, LEMD3, HSPA8, FBXL22, FBXL6, OXA1L, ZFP69B, PDIA2, SH3BP2, IRF7, NOP16, RIPK1, CCDC157, TMTC4, SETD4, USP20, BOLA3, CSF3R, KDM3A, TIMM17B, MED23, ANXA2, COQ10A, MYL3, POLE3, SF1, HGS, KRIT1, XAB2, MCM9, AEBP1, NGDN, TRPC4, ABCD4, RUFY1, FXYD5, TRIM69, KIZ, KANK1, AKIP1, COMMD4, SZT2, PXDN, WDR13, CCDC82, LRAT, LSM7, KLHDC2, RC3H2, DNAH2, C9orf72, PHC1, ILF2, BECN1, STXBP2, IDH3A, STX16, GCDH, USB1, TRPV1, SPG7, SPAG5, LMF2, MICALL2, PDPR, ZNF446, UHMK1, BMI1, ACAA1, MOB2, FANCA, CNPPD1, KDM5D, USP14, ARHGAP32, INTS6L, EIF2B5, PORCN, LDLRAP1, PPP1R12A, TMEM147, SLC25A11, TUBB6, EML3, PEAR1, PQBP1, EIF2B4, PTDSS2, TMEM176A, SCFD1, DBN1, MBP, MAF1, NICN1, DMKN, SLC75A1, EIF3F, SRP14, ITGA2B, ERCC3, AKT2, TNS1, TMEM91, SLC25A3, CHCHD5, MANBA, KIF22, TAMM41, CAMK1, TROAP, NME3, C1orf35, APBB3, EME2, BRD9, PRKCSH, DGKZ, CUTA, THBS1, ADGRD1, FIBP, TSPAN17, FXR1, EFTUD2, ANXA5, NECAB3, NR2C1, PCSK7, SBF1, PAN2, HDAC1, PMPCA, CNBP, CD36, MYO18A, CD9, HSPB7, SHPRH, TMEM150A, GALE, SETD6, WDR74, ARF5, TMEM41B, BPTF, TUBA4A, PABIR3, NT5DC2, CAST, HDAC6, RCHY1, COPB2, TNS3, LARS1, FLAD1, AAAS, PGAP3, CLCN7, THUMPD1, KATNB1, ADHFE1, PRICKLE3, B4GALNT4, C1D, HLA-A, FLOT1, TK2, CRYAB, MRNIP, SF3B1, RNF214, MARK3, SLAIN2, IFT43, CAPN2, PLAT, MYD88, ARAP3, CHCHD7, TRIM28, HEXD, AKT1, UCKL1, SHISA5, CLMN, MCM7, EIF3I, C21orf58, SEMA4B, GTF2F1, GSDMB, MXD3, TRNAU1AP, NFE2L1, CLK4, DDR1, IGSF9, HNRNPA2B1, ACTR3, RPS6KB2, GARS1, GTPBP4, TSPYL2, UBL5, PSMD8, TSPAN4, EFCAB12, EML2, MAGOHB, ZFYVE26, TPR, MTHFD2, KLF8, HIP1R, HMBS, EIF3D, MAGED2, WDR24, SMARCD3, PSMA2, RPS2, FBXO9, RPS9, CDC42SE1, SH3TC2, SEC31B, MAPK7, SSX2IP, ZZZ3, ARHGAP45, RPS23, YDJC, SELENBP1, IFI16, PPP1CA, ELMOD3, KDM6A, WDR12, IDI1, BRMS1, ACP6, EIF4A2, CCDC136, PHYHD1, KAT6B, UGP2, NFATC4, NFKBID, DECR2, POLR2I, EXOSC9, SAT2, FAM3A, VPS13B, DHX38, ING4, MLX, TPP1, FLNB, FANK1, SYVN1, RBM6, HPS4, MTCH1, CTSK, CEP104, EPC1, MFAP4, IFT172, TAF1C, TMEM107, PLXNB2, SLC2A6, PPP4C, ZNF577, SULF2, NUP54, GLG1, MBNL2, ASL, KLHDC9, RGL3, SRSF4, RNF40, GATM, ZNF276, AK2, DPAGT1, CRELD1, DGCR2, SEMA3B, USF2, ATP5MC1, MYRF, PPIE, SCAMP2, ARL16, TYMP, PIK3CA, DDX41, HELZ2, LIME1, SMPD4, SMOX, FMO5, BHLHE40, TMEM205, TMEM116, COX4I1, FNBP1L, PYCR1, PICK1, UQCRQ, NOP56, NUBP2, IK, ZNF598, SEC14L2, IDE, PARP1, COPG1, RAD52, EYA1, RNASEK, FAM219B, NRP2, PHPT1, PBXIP1, RPS15A, SELENOP, HELLS, RTF2, GIT1, PMM1, CARD8, CDC23, PARN, ESYT3, SIDT2, RSRC2, SARM1, RNF213, LZTS3, CDIPT, RAD23A, RPL19, RAB34, NR1H3, ALKBH2, ATP5F1D, NAALAD2, RPL12, PSMD12, GNB2, VPS13D, RAB7A, SPRYD3, PLPPR3, ARL8A, DDX56, SPDYE5, MCRIP2, YARS1, VPS39, SUOX, SRSF1, CTNNB1, NPM1, PILRB, OTUD5, MTMR11, NCKIPSD, MIER1, TTC14, VWA5A, PTTG1, UVSSA, CYB5R2, METTL17, CHRNB1, ATR, ARFRP1, NUP88, ELF3, SSB, DLG1, B2M, CTPS1, HAX1, G6PC3, RNF215, RPL11, WDR81, MRRF, NNT, STK40, SLC25A37, ARRDC1, ADARB1, FBF1, OBSL1, MTA2, MBD6, MFN1, NUP85, UCK1, EXOSC3, TKFC, THOC1, SIGMAR1, CNST, HNRNPA3, AAMP, SRP54, EGLN2, MCOLN1, DENND4B, DVL3, NPEPPS, UBXN4, PI4KA, ARHGAP33, EIF4G1, COPS6, NUP214, NDUFS2, LUC7L, LPCAT4, GNPTG, PFAS, SKIC3, MED25, RAVER1, AP1G2, CD151, HDAC10, ZBTB35, SOCS2, SMARCC2, MCF2L2, KLHL35, TAF6, SPAG4, PAF1, TEDC2, EFCAB14, TCF4, MTMR2, FN1, ANKRD28, ERCC2, NOL8, AMD1, MAPKBP1, SPIN3, DUS3L, BTN3A1, ATF3, TTLL3, CERS2, TMEM106A, LMNA, ARID5A, CEP192, VWA7, C8orf33, MRPS18A, TRIP10, RAD50, RAD9A, PTPN21, RIOK3, ARFGAP1, CCDC90B, USP5, PTPRZ1, NSMCE1, ATG3, SAMD8, ABCA2, ATG13, ZDHHC4, CTCF, IRF9, LYPLA2, CHTF18, ALS2CL, GTF3C1, PRC1, ANO7, HYOU1, GFAP, DHPS, MAN2A2, PHGDH, ARHGAP35, LARGE1, PPM1F, KRT8, BRAF, GSS, CDH8, MRPS24, NUDT17, MORF4L1, BTBD3, TCF25, TOP3B, DLG3, IL1B, IL31RA, SCYL1, SPTAN1, LAMB2, DDX39B, ZNF154, SGSM2, CD46, DDB2, FAHD2A, GLA, EOGT, RPS4X, COPA, NDUFV1, GGA3, RAN, QKI, CD82, TWF2, ANKRD54, STAT5B, CHD8, ISYNA1, SART1, MKS1, LLGL1, ANKS3, DKC1, DAPK1, CEP350, TRIM2, SUGP2, BPHL, NECAP1, NUDCD1, INPPL1, ROBO3, PSMA4, FDXR, RBM8A, GPAT3, MYL6B, IFFO1, EHMT2, RALGAPA1, SLC52A2, ENO2, CSRP1, GAPDH, CYP3A5, CDIN1, IRF3, HAUS7, NR1H2, WDR6, TIMM21, CHTOP, ARHGEF39, ZNF711, HNRNPC, SHKBP1, IFT122, GGNBP2, NBPF12, HMGN1, PTK7, TNFRSF10B, MST1, NEIL2, RASSF4, ALAD, DISP1, ADAM9, CIMAP3, RUSC1, TMEM234, PAXX, SYNE1, POLR3C, HNRNPM, DENND4C, AQP10, EEF1A1, KRABD2, AKR1C2, SLC25A1, POGZ, RND1, SRSF5, GPS2, GPAA1, NME4, GORASP1, THOP1, MTHFD1, PPP2R2A, FXYD7, PIH1D1, HEXA, PCSK4, TMED9, HSD11B1L, TMSB4X, FZR1, PSMC3IP, NXF1, TNNT2, OBSCN, UBE2Q1, KPNB1, SLC33A1, CALM3, LONP1, STAG3, SLC3A2, CSK, DHX8, RNASEH2A, ANKRD13D, HDGF, RANBP3, DYNC1I2, SLC66A1, ITIH4, AQR, PMEL, CPT1C, SMARCE1, ABCG1, CSNK1D, RPL28, CEP131, NECAP2, TRIM33, ITGA3, SMTN, DCTN1, CELF2, SLC6A9, PDZD7, FARSA, GET4, PLEKHG5, CUL7, WDR46, CDC40, C8orf58, DOCK6, ADA, ARHGAP21, SLC39A9, BRD2, ZDHHC12, HSD17B4, OGG1, SLC2A3, IKBKB, SORD, TMEM94, MOK, USP11, PLK2, PLA2G4B, GBP1, SF3A2, DNAJA3, COL9A3, PACS2, LIG3, PRPF40B, DBNL, CAPN12, PRICKLE4, WDR73, DCDC1, JAG1, IDH3B, ADA2, MMS22L, LMOD3, ANAPC4, CCN1, SLC41A3, CWC15, RPS26, PROSER3, RBM25, CPLANE1, CCNJL, ZBTB17, FDX2, SRRM1, NPR2, ARHGEF40, BAG6, PGAP1, PRKAG2, PLK3, LRRC57, GTF3C2, SYT8, GTF2H4, H2AZ1, MOCS2, OLFML3, ECI2, SNX27, EMD, RGS12, F11R, RRM2, PREX1, VCP, RPL13, ITGA5, RPL37A, LCOR, PNPLA7, RPS3, KMT5C, VWCE, RRAS, HSPG2, ELP1, DDX55, PTBP1, ZCRB1, ARPC3, NDUFS3, SIRT7, ANXA6, MRPL4, WAC, C9orf50, CHMP1A, SETMAR, COP1, HNRNPLL, PNP, AGER, MPV17, COPS3, FGFR1, PRODH, ATXN2L, TM4SF1, HMGN2, TIMELESS, CEP120, MCM3AP, CTSH, NEXN, NOL11, CPSF7, RPL4, ZFAND1, G3BP1, SNRPE, ADAM17, WDR19, CACNB3, TRPM4, CDK11A, MAMDC4, EIF6, PPIG, MAT2B, PEX1, SPINT2, NBPF9, ATRIP, FADS3, UBE2D3, EXOC3, MED6, FLT4, ECSIT, SLC25A39, SNX16, USE1, DHX37, TGOLN2, RPL10, RPL31, SNRNP25, MAP7D1, TEKT2, NAT9, HTRA2, RPP30, TASOR2, CCDC183, POLR1C, IL11RA, SLC7A6OS, TSEN54, ZNF385B, KCNQ3, OAZ1, ETHE1, ACAD9, LAMA4, SLC27A1, TMEM222, MAP1LC3A, HID1, MAP3K7, HDAC3, CREBZF, MYH11, DERL2, SAMHD1, MAGED1, RPL30, STRA6, MXRA8, TAP1, NUDT6, TFAP4, CYP4V2, ILK, TSTD1, POLR2E, PTCD3, WDR97, SETDB1, SUPT6H, TMEM191B, FBXL8, SLC29A1, PPP5C, ASXL1, SASS6, TSPAN32, LAMTOR5, LRP1, EGFL8, CTSF, EEPD1, TMX2, ENDOV, RANGRF, AP5Z1, PPM1M, STUB1, CANT1, GON4L, RPS24, TUBA1A, RBM41, SCRIB, RHPN1, FCSK, APTX, AFTPH, CLUH, EFEMP2, UBXN6, IQCC, ARHGAP4, STRIP1, FLNA, ETV4, SNX32, COQ8B, PIDD1, IQCK, CTC1, GSTK1, UBA5, MARF1, MRPS22, TBK1, NEIL1, TTC12, P2RX4, SLC9A6, CPNE1, HNRNPU, DCAF13, C2CD2L, ARHGAP23, NABP1, RHBDF1, EPS8L1, MMP11, MPDZ, TNFRSF25, CAPN3, ARID1A, SMARCA1, ADGRB2, YBX3, SYMPK, FBRSL1, ORC2, MPHOSPH8, ZDHHC5, CDCA3, VMA12, CYTH2, HDLBP, SGCE, PPIA, NUDT8, TM7SF2, MZF1, PCBP4, PHLDB1, CFAP20, PRR19, CEACAM19, CERT1, NUP62, NDEL1, B4GALT3, TSEN2, PHIP, TRIM16, UAP1L1, GPS1, DPY19L3, PDE4DIP, SPMIP5, RETREG2, HNRNPH3, GALT, PTPN6, RNF220, EPSTI1, UROD, PCDH18, NSMAF, SPAG7, FHIP2B, CEP95, STK16, CIT, LTC4S, CNOT3, VPS37A, RSKR, P3H3, NID2, PRAM1, MSL1, MYH14, PNPT1, COL6A3, ALOX15, ACY1, NPAS2, ADM, PFKM, CAPRIN2, PSRC1, MSL3, STAT3, ITSN2, ADSL, NFKBIA, AP4M1, PGAP2, PHF12, KRT17, HTT, DHRS12, FAM50A, KRI1, OS9, FAM241B, WDR83, TIAL1, SLC20A1, BAIAP3, SEPTIN3, YPEL4, UBQLN1, CCDC78, CELSR3, CNTROB, CUEDC1, RNPEPL1, TPP2, PHKG2, PNPLA6, MEGF6, UBE2T, GLYR1, SLC12A4, PCCB, ZFYVE19, MED12, SLC22A5, PSMD2, IFT140
